Gene lists read by software from the paper's tables and supplementary files (Rummagene). Names were converted to human gene symbols, whatever the organism studied; row order is not kept.

Genes (22): GNG2 SGK1 SMAD3 DBP STAT5A MAPK14 CALR UCP2 PRMT1 VHL NFKB2 ANXA1 FTO CYP3A5 SMAD6 DUSP1 CLOCK SERPINE1 PCK2 INSIG2 G6PC1 IL6
Column: v1.xml-TABLE_3-Symbol; v1.xml-TABLE_4-Symbol

Paper: PMC4199221
